Gene lists read by software from the paper's tables and supplementary files (Rummagene). Names were converted to human gene symbols, whatever the organism studied; row order is not kept.

Genes (7): SIRT1, SIRT2, SIRT3, SIRT4, SIRT5, SIRT6, SIRT7
Column: ad-11-4-927.nxml--Unnamed_0
Caption: inhibitors of sirtuins in relieving aging symptoms and age-related diseases, which is shown in **Table 6**  Activators and inhibitors of sirtuinsSIRT1SIRT2SIRT3SIRT4SIRT5SIRT6SIRT7

Paper: PMC7390530
